Source: Rummagene, which extracts columns of genes from supplementary tables. Genes are given as human symbols even where the study used another organism, and not in the table's order.

Genes (1438): SERPINB13, SNPH, DLK2, SF3B3, AKR7A3, B4GALT2, FGFBP1, GATM, FCMR, GBP1, HSPA1A, PSMD9, PSAPL1, PF4, ACAT2, SMAD1, IGFBP5, MAP3K3, TNFRSF21, COL9A1, PHPT1, FSTL4, FCN3, DDT, CPLX1, CST7, PTN, IL12B, GSTM4, ACADSB, VPS26A, EVA1C, PNLIP, KYAT3, ABHD10, PSG4, TCL1A, NID1, LCN1, CLPS, MANSC1, C1S, TESC, SRGN, CHST12, IL6R, FCRL1, WFIKKN2, SAR1A, TLR3, PATE4, DECR1, SEMA3G, GUSB, RGS18, CNDP1, GPT, CRLF1, CR2, LCP1, PPIH, TMEFF1, DKK3, HIBCH, CRTAC1, ACP6, HS6ST1, CRELD1, MAP1LC3A, ARL3, BRSK2, NTRK2, GPC5, VNN2, PSAT1, PELO, MIF, LRP10, PTPN9, FKBP1B, LRP4, PLAUR, IL22RA2, MMP7, RCN1, COL2A1, C1QTNF9, PDGFD, GSTP1, IHH, ACAN, TGFBR3, POFUT1, CD200, GAS6, RAB1A, PPP2R5A, A4GNT, NRBP1, UNC5B, CXCL1, PCOLCE, FAS, ADH5, STAT6, FOXO3, PDK1, RTN4IP1, HAPLN1, HEXIM2, MYOC, MAN1A2, NELL1, BPIFB1, AIF1L, COL6A1, VWA1, LIMA1, MTHFSD, APOA1, CAMK2D, CILP2, ITIH4, LGMN, A1BG, CCL23, ITGA2, FCRLB, SWAP70, TNFSF13B, TP53I3, IL18R1, EPHA2, IL12RB1, RIPK2, STX8, IL20RA, LRP12, DDOST, DLK1, REG1A, KIRREL2, KYNU, AMBP, ASRGL1, CA1, FBP2, DPT, NMT2, SDCBP2, PDCD1LG2, NDRG3, GZMK, IGFBP7, PDCD6, IL36R, CCDC126, FBLN5, TXNL4B, SOD3, ZG16B, FAM3D, GNMT, CCL21, B4GALT6, CALCB, IL11RA, SPINK6, CA3, MAPK3, AKR1C4, CEMIP2, MANEA, KLK13, FGFR3, HGF, AGRP, TPST1, MANSC4, CCNH, GFRA1, PGLYRP1, CD36, FAM20A, ADA2, TXNDC5, SLITRK5, CHST9, IL2RB, ENTPD5, PROS1, BTC, SELE, NTN1, PDGFRA, PECR, ACE, BIN1, TAC1, YWHAB, CD86, TGFBI, CREB3L4, GM2A, HBQ1, SNX1, PI3, FKBP7, FMOD, HNRNPAB, APOH, C1QC, TFF3, TSG101, CPQ, TMEM132D, ITIH3, NCAM1, CLINT1, GAS1, HSP90B1, NQO2, AGRN, PDLIM1, CPA4, ATP1B2, DYNLL2, PIK3CG, CBLN1, SCGN, HEXB, SDF2, OPCML, LOXL3, ERLEC1, TEAD1, SCARF1, PTPRJ, EPHB6, C2, DTX3L, HYAL1, CBR1, GRHPR, KLKB1, PXDN, PCSK7, GSTM3, SPON2, NT5C2, C8G, HAVCR1, LRRC32, DECR2, ZFAND1, APOA5, TPSB2, TPST2, NHEJ1, NBL1, ARFIP1, PTGFRN, PDIA5, UBE2C, SELL, IGDCC4, FHIT, COL6A2, CPB2, MZB1, RIGI, SCIN, FSTL1, DPP7, DCLK1, SEMA4C, FIS1, TNFSF8, RSPO4, SH3BGRL2, ARPC1B, TXNDC15, COMT, HP, ENPP5, G3BP1, CKMT2, KREMEN1, BDNF, SMOC1, PNLIPRP2, C1QTNF5, MIA, HLA-DQA2, CA8, IL33R, FAM151A, ENPEP, SH3BGRL3, TGM2, CRP, SNX8, ADI1, DHX58, HBEGF, CBLIF, HDGF, SPINT1, EPHB1, WBP2, CCL27, RSPO3, ANTXR2, FGF2, LRP11, IRAK4, PSMB1, SHANK3, APOL1, RAD23B, GPX7, FGL1, CD46, CSF2RB, CFHR2, POGLUT3, ADGRE2, SERPINF1, INHBC, NT5C, CHST15, CTSD, HOMER2, DNPH1, APOL3, FN1, PSME1, GZMA, SPARCL1, DARS2, UNC5C, A4GALT, CRAT, CCL16, NMB, CD33, SHH, RIDA, EPO, EPHA5, TEC, CD274, MLN, IER3, CRTAM, GOLM1, CCL18, CNTFR, RET, LILRA2, SIGLEC1, QPCT, LAYN, MTHFD2, GALNT16, TMEM132B, MATN3, RTP4, CYB5A, CTSV, CELA2A, MMP10, TIMD4, AMY2A, KLK3, CHI3L2, THBS1, TMEM132A, UBXN2B, NME4, IL10RB, COLEC12, NUDT9, MMP1, LARGE1, OSMR, CST3, GPNMB, GCLM, MCEE, ANGPTL3, SH3GLB2, PLA2G7, ACADM, CROT, PSG3, MDGA2, UXS1, SFRP4, CCS, LRIG1, PPA1, KLK14, PGLYRP2, GREM1, PPID, TMEM106A, TRIO, CTSB, NMRAL1, NEU1, RRM2B, CDH5, FLRT3, JUND, PARK7, MAPK12, MUSK, THG1L, NCAM2, SNUPN, AOC1, SPATA20, MBL2, APCS, DPEP1, APOA4, CPNE1, SEMA5A, CPXM1, BOC, NUDT5, GMDS, GLRX3, CHAD, CINP, KRT20, ITIH5, PEAR1, ROBO1, CHRDL2, POMGNT2, AKR7A2, CHST11, CXCL5, BMPER, CR1, ROBO2, TG, ACP1, ALAD, PSG5, NDST1, MGAT2, MAN1C1, THBS3, ADAMTSL2, CCN5, ESM1, ENTPD1, B3GNT2, SCG3, CD59, COCH, ZYX, FAM171B, HSD17B14, FABP2, CNRIP1, RAB31, PLXNB2, HAPLN4, ICAM1, DUT, NQO1, PRKCB, PAM, H6PD, LDHB, GRN, LILRA6, HS6ST3, CCM2, GSTO1, DBI, MPO, TAX1BP3, PLA2G2A, SPON1, IFNLR1, TREML1, LGALS3, MYBPC1, KNG1, IL1R2, DEFB1, FCRL3, UBLCP1, ALDH3A1, IGLON5, ARSB, XPNPEP1, RETN, MPST, NUCB1, THBS4, CHMP3, HGFAC, CEACAM8, MRC1, LILRB1, C6, GGH, CYTL1, FAM20B, SYK, HSF1, INHBA, KIT, CRADD, TAPBPL, DCTPP1, OLFM2, RGMB, IVD, DEF6, CXCL16, PMM1, MFAP2, PLEKHA7, GSN, RPN1, TNC, FCGR3A, MAPRE2, CCDC50, SEMA4A, CLEC4C, FH, TMEM190, MSMP, QDPR, FCRL4, CNTN4, OGN, MMAB, EFEMP1, RBP7, OLA1, TMEM106B, BOLA1, GSTA1, VWC2, SLIT2, PLEKHA1, PLA2G12B, KLC1, MAPK8, MST1, PRG3, ENPP6, FAIM, GP5, APOC3, PZP, CA6, MET, MICA, TTL, CTSS, SELP, CRABP2, ANXA2, CCDC134, BCAT2, SCARA5, IL1RN, ARHGAP25, GKN2, NUDT2, EGFLAM, ENDOU, STAMBPL1, ADM2, BCHE, PSME2, LYPLAL1, PKP2, PTGR1, CD58, USP8, CSK, FAM3B, PLXND1, CST1, CPM, FGFBP3, ADH6, PEX14, FRZB, PRCP, NEO1, MDH1, FLRT2, ANXA5, VIM, NT5C3A, HEBP1, KLK7, GLCE, UGDH, PDCD6IP, F11, ART3, CBR3, RALB, PRXL2A, PRDX6, ASIP, COL10A1, IFIT3, RAB22A, LHB, NRP1, OMD, CXCL12, TAFA5, ERAP1, CD7, CRYGD, PRSS3, HPCAL1, NTNG1, HABP4, GUCA2B, ANKRD27, UGT1A1, FCN1, SPINK5, PLAU, GALNT13, LYVE1, NPNT, REXO2, SPOCK2, PSMB4, SPINT2, ASPH, GABARAPL2, DSCAM, TGM4, CLIC5, MMP12, PIP4K2A, IGFLR1, LGALS2, IFNL3, CFHR5, NLGN1, GPC1, HMOX1, AFM, SMAP1, METAP1, ADGRF5, CD5L, SPOCK3, C1QTNF3, DLL1, CCL8, COL15A1, GSR, AGT, S100A12, CNPY3, PPP1R14A, NPDC1, CRIPTO, TNFAIP8, CNN1, UPP1, MTHFS, RMDN1, OAF, COLEC11, DAPK2, GDI2, ADIPOQ, CXCL11, ASPN, ITIH1, EGFR, NT5M, EDIL3, NMT1, EPHA10, HBZ, ARHGEF25, PIP, KLK11, SHMT1, UBASH3B, B4GALT7, CXCL6, GC, STAT3, ENPP2, F7, MMP8, ENG, PTEN, GLTPD2, DNER, PLG, CAPN2, PAWR, DCTD, SRA1, GLIPR1, MAP2K1, MDGA1, CD300A, JAG1, GAA, FAM177A1, RAB6B, HINT1, CEL, APMAP, NFASC, CFHR1, ROR1, CRISP2, SPINK1, PKLR, CTRB1, ARF4, NRXN3, AMIGO2, CD209, CD48, CD68, RHOC, NOTCH3, HTATIP2, ERAP2, EFNB2, EBI3, ESAM, CDHR5, ARG1, TF, EPHB4, NPTX1, LEAP2, COL11A2, ADH4, IDUA, FUT8, VWF, AGFG1, DTD1, SCUBE1, ASL, ISLR2, CDON, FLT1, BTN3A3, MGP, CCL22, FGL2, SLPI, CTSO, PRDX1, POLM, MAGI2, UCMA, SLAMF7, FUT3, LYPD3, EMILIN3, DTD2, ACY1, ICAM5, POGLUT1, TAGLN, ISOC1, PPT1, PLTP, FUT5, SIGLEC14, GFRAL, CPB1, LYZ, UBE2F, SPP1, TNFAIP6, ANGPTL1, VTA1, ADAMTSL1, TFRC, TNFRSF1B, LCN2, GSTZ1, ARB2A, LEFTY2, UST, MINPP1, NPW, BTD, ALDH6A1, EDAR, FABP1, HRG, ECI2, IGF1R, PPCS, ANGPT2, EVL, CCL15, IDH1, PPIC, MYORG, HPGDS, LECT2, ITIH2, DPEP2, PCBD1, CLEC12A, CCL17, MANF, C4BPA, ADH1A, SCUBE3, S100A16, CDKN1B, TFF2, LSAMP, LRRC4C, IFI16, FGFR1, SPINK2, IL5RA, NDE1, EGLN1, LILRB5, IL27RA, FOLR3, NT5C3B, RARRES1, F5, CLMP, LGALS3BP, THBS2, CFHR4, PENK, QPCTL, SCO2, HSPG2, PTPRU, CBLN4, ATRN, CHKB, SIGLEC7, SIRPA, PNKP, ANGPT1, CALB2, FJX1, IGFALS, ARRB1, AMY1A, FCGR2B, NUDT12, HS3ST3B1, PROK2, PREP, WFDC1, FGG, ENGASE, SEZ6L, TMEM132C, ALDH1A1, SRI, CRISPLD2, NME2, ASF1A, ANXA4, REG4, CST4, SECTM1, C5, VIT, FCN2, RFK, ANXA11, HEXIM1, MX1, AASDHPPT, SLITRK6, SORD, PRPSAP2, CBL, APOM, BST1, CA12, RGMA, CA13, CSF1R, STC1, HTN3, RAD51D, DSG2, LGALS9, PGLYRP3, PRSS22, HSPA13, IL7R, LPO, GPC6, GZMB, SEPTIN11, ACAA1, SPINK4, PLCG2, TEK, LAMC2, LIPN, REG3G, AKR1B1, KL, GGPS1, VOPP1, SFTPB, IGSF8, CFB, PMVK, TSTD1, CPOX, NTRK3, IL15RA, S100A7, CST6, IL6ST, PLCG1, THSD1, SAA2, SERPING1, TALDO1, SERPINE2, ENPP7, IL2RA, ALCAM, PIGR, TNFRSF17, C9, CST5, SORCS1, MMP9, CPN2, GNPDA1, CFHR3, PDCD5, REN, VSIR, PDGFRL, SUMO3, GLB1, SHBG, TIMP2, ROR2, ECH1, IL1RAP, PYGL, WFDC5, KLK10, ABO, LMAN2, EIF1AD, GNPTG, GLO1, CD8A, SIGLEC5, HSPB1, CFL2, IRAG1, PCSK1, PARP1, POSTN, FBLN1, BDH2, IGSF3, CAPG, MAN2B2, NT5DC3, IL22, UNC5D, SCGB3A1, OLFML3, POMC, WIF1, ARL4D, CD14, MASP1, HK2, FCGR3B, F2, AKR1A1, KIR2DL3, CRHBP, ITPA, APOB, NTN4, TIRAP, CCDC80, MMP19, CLSTN2, UROD, DEFB104A, LY75, UGT1A6, CPLX2, RARRES2, HAVCR2, GCA, RPE, PLA2R1, MTHFD1, PDHX, MCF2L, HGD, PIANP, INSL5, NLGN2, NRP2, APOC1, TNXB, CHIT1, ST3GAL1, TBCE, TPSAB1, EPHA1, SARS2, NEGR1, PTK7, FBP1, APOBEC3G, RRM1, WARS1, NTF3, ST13, CTSE, LRRTM4, MMP2, TREM2, MGAT4B, NOG, NCR3, TNFRSF1A, B3GLCT, CTSZ, GSTT2B, SEMA6A, CDH17, CHL1, TAPBP, LBP, OMG, CCN4, PGM2, CHI3L1, BET1L, MAX, SIGLEC9, TREML2, TIE1, PILRA, F10, RSPO1, BCAN, AP1G2, POFUT3, FOLH1, CRNN, KRT1, SERPINB8, SPINT3, CXCL10, MPPED2, LRIG3, SAA4, KDR, ULK3, CCL11, CRYZ, SCARF2, KIAA1549L, NSFL1C, HDHD2, APLP2, PCSK9, CADM1, COL18A1, DUSP28, VAT1, PCNP, AIF1, DSC2, GLRX, ART4, PRPSAP1, EPHB2, SERPINH1, PKDCC, SERPINB5, BCAM, FAM234B, IGF2R, RPIA, OXT, SIGLEC12, ALDH2, SFTPD, PYY, CNTN1, CRYBB1, SLAMF6, ADAMTS13, TWSG1, ADH7, OBP2B, CYB5R2, LEPR, CXCL9, B4GALT1, SLITRK1, SERPINB4, PCDH9, CCL7, CCN3, LRPAP1, PGM1, INHBB, KLK8, KLB, VWA2, SEMA4D, GPN1, SIGLEC6, SMOC2, MGAT4C, PCDH10, C1orf56, FCRL6, CYRIB, LRP8, TRIL, TNFSF15, PSAP, CFI, NPPB, RECQL, MAPRE1, IDI2, CTRB2, EPHA4, ITPKA, PLXNC1, CCL28, MAPKAPK2, CD109, CLEC1B, APOE, PF4V1, ALKBH3, PPIE, CHMP2B, SIRPB1, STX7, CTSH, PSG9, TNFSF12, B3GNT8, SPART, MANBA, LGR4, RAP1GDS1, APP, FAH, SRL, COLGALT1, NRCAM, MICB, PTHLH, ACVRL1, CCL25, F13B, PDLIM4, IBSP, POLI, ST3GAL6, STIM1, PROC, MYZAP, NFKB1, C1orf198, PCBD2, FOLR2, BPNT2, APOF, CYB5D2, HHIP, LILRB2, LY9, ADAMTS5, RNPEP, TPP1, SMPD1, MFAP4, AZGP1, LUM, ALDH3B1, GXYLT1, ESD, ANG, CLEC3B, PCOLCE2, FCGR2A, NNMT, TRIM3, PNP, UBE2N, PMM2, GNRH2, SNCA, FTCD, EHBP1, LILRB3, ABLIM3, CDCP1, CTSF, XRCC4, VEGFA, CNTN5, IL17RA, BCL10, LMAN2L, GLRX2, TFF1, ECM1, SLITRK3, SULT1A3, SEMA3E, TLR1, TNR, ADK, TIMP4, POR, ITLN1, HADH, RFESD, INSR, EGF, FETUB, ACYP2, CHGA, LINGO1, HTRA1, GK, SAA1, NT5E, TCN2, SAT2, KRT5, TNFRSF11B, HDGFL3, DKK1, XXYLT1, HAGH, IL1R1, ASAH2, IL16, BPNT1, IFNGR1, PCSK2, SH3BP2, TNFAIP3, DEFB4A, CAMP, USP15, LAP3, LDHC, ACOT13, ATF6, TYRO3, IDI1, CD177, COLEC10, CD300C, SERPIND1, CHST4, SELPLG, ADH1C, GMPR, BMP1, BPI, TIMP3, AOC2, NETO1, REG1B, VTN, TNFRSF19, BOLA3, SERPINF2, SVEP1, RBP1, IL18RAP, CD55, ADAM22, ATXN3, SFRP1, ETFA, TREM1, ANXA1, NMRK1, TRDMT1, TMEM9, UROS, PEBP1, REG3A, RBP4, C1QL1, MDK, INPP5B, ENO3, CACYBP, NTM, GSS, SIRPG, BPIFA2, NID2, CRH, CCL14, RTN4R, SELENOW, GUK1, CDNF, QSOX2, ALOX15B, PPIL1, NOTCH1, MATN4, PLAT, CCL19, GMPR2, AHSG, GPCPD1, PDE5A, MSR1, BPHL, LCT, RELT, SDSL, PLOD3, MTRF1L, MFGE8, TGM3, CAT, GNLY, LGALS4, IGFBP1, PDXK, GYPA, DMKN, CREG1, ACP5, AMY2B, ANTXR1, CLSTN1, JUP, LTF, PMEL, PLEK, ACAT1, APRT, GFRA2, ACBD7, TIGIT, GDF15, LGALSL, OLFM1, RBM17, CD200R1, LANCL1, ALPG, GHR, WWOX, MATN2, ADAM23, FER, AKR1C3, ELMO1, CFH, CST2, CCL5, GRAMD1C, PCYOX1, CLN5, CD72, RPS6KA1, NPTXR, CA10, NUDCD3, IL9, IGLL1, SPINK7, STARD5, GSTM1, PDGFRB, C7, GLIPR2, TCN1, MAPK9, PFKM, COL6A3, SYT11, MSMB, IL17RD, CASP3, WFIKKN1, PARVA, IGFBP3, LRRC15, LIFR, B3GAT3, CNTN2, METTL24, GP1BA
Column: BRB3-15-e70625-s001.xlsx-Supplementary_Table5a-Gene; BRB3-15-e70625-s001.xlsx-Supplementary_Table5c-Gene; BRB3-15-e70625-s001.xlsx-Supplementary_Table5e-Gene

Genes (1676): SFRP1, IL19, ICAM5, OPTC, RIGI, TCN1, DPEP2, ITGA2, CACNB3, THBS2, MEPE, IGHMBP2, PI16, CTRL, CD34, IL18, PMVK, NOS2, NTRK3, BACC1, HSPA1A, CD300C, PAFAH2, PECR, IL31RA, DDAH1, TNXB, SIGLEC6, ATRN, SORBS1, LRTM2, CD40, ACOX1, PTGDS, SKAP1, SERPINB9, ISLR2, VSIG10L, TDP1, SDC1, SDC4, APOL1, TEF, TALDO1, PLXDC2, MBL2, AFP, LCN15, CANT1, THY1, NFKB1, ACY3, ECM1, SEZ6L, MITD1, STK4, PI3, HLA-DRA, CSF3R, C1QTNF5, CA5A, TNFSF12, KHK, CD300A, VAV3, SIGLEC7, PHYKPL, TREH, P4HB, NPC2, EGFR, FCRL6, DPP6, LY75, ADAM9, SOD3, DNER, SEMA7A, MAP2K1, HRG, VASH1, SCGB1A1, CD244, CDH17, INSL5, LAMP3, OGN, STX16, FCRLB, KIR2DL3, CPM, KLB, MTHFD2, CRADD, AXIN1, CHCHD6, CLMP, PXN, ENPP2, CD27, CRISP3, IDO1, CASP3, CD300E, EGLN1, PKN3, NUDT16, BPIFB1, SH3GLB2, TG, CLEC3B, MEGF11, SCRG1, PDIA3, CD83, LTA4H, NTF3, BTN3A2, PDCD5, WASHC3, ADGRE1, TGFB1, COL24A1, CCL4, GOLGA3, ARL2BP, STX7, IGSF3, EPHB6, AOC1, CSF3, TFF3, SGSH, ARG1, MPO, SUGP1, COCH, TGM2, RAB6A, GLRX5, CCL27, ZP3, CDC27, CEACAM16, RRM2B, LRP11, GSN, CGREF1, SUSD2, CELA2A, PTPRN2, KRT18, RTN4R, HSPB6, C1QA, PDIA5, CNTN2, FABP1, CA12, ZBP1, HMBS, SFTPD, CRNN, CDHR2, MICA, DTD1, APOBR, TRIM58, DNMBP, LMOD1, F11R, PAG1, GMFG, ENTR1, PLA2G4A, KLK13, GSTT2B, CETN3, AOC3, PCSK7, MGMT, PSTPIP2, EGFLAM, KIFBP, FAM3C, LONP1, GZMB, GSTP1, DDR1, ADH1B, THBS4, MMP10, TNFRSF10C, CEP170, NFU1, GMPR, CD80, SUOX, CAT, INHBC, ZFYVE19, IGDCC4, GNPDA1, CRTAM, APOC1, COLEC12, UNC5D, MMP7, PTPRR, TLR4, ADAM23, VTI1A, HDDC2, FCN1, CLUL1, ENTPD5, DBI, DNPH1, HS6ST1, AMY2A, PXDNL, CPXM2, IGFBPL1, RBKS, PRSS27, MTHFSD, PTPRC, PTS, IL1RAP, PRR4, APOM, DLL1, ERN1, SEMA6C, GZMA, COL18A1, COL5A1, CD46, CA9, CEP85, DMP1, BMP6, ALPP, RWDD1, DOK2, HYOU1, ENPP5, TMED8, CD2AP, CBLN4, SORCS2, SLAMF7, SWAP70, CD200R1, SIRPB1, CXCL16, GDNF, PAEP, IL36G, CRYGD, SELENOP, SESTD1, C1QTNF1, ULBP2, MSMB, AAMDC, OSTN, ADAMTS13, KLRK1, ANGPTL1, PLCB2, PTPRB, CLSTN2, HMCN2, GBP2, EPHB4, ANXA2, CEACAM8, PROC, MDH1, MCFD2, SERPINE2, HSBP1, PGLYRP2, CNTN1, HEG1, SFRP4, RAB44, APBB1IP, FGFBP2, FCAMR, CD38, PDE5A, LRIG1, RIDA, MGLL, FGFR4, CIAPIN1, GPNMB, TBCA, PRDX3, MAN2B2, PVALB, REG1B, PNMA1, ADD1, MILR1, DCC, DKKL1, NCAN, CC2D1A, GNPDA2, LGALS9, SNED1, MVK, IL2RA, FLRT2, CST1, CCDC80, IFNGR1, PNLIPRP1, GRPEL1, CENPF, LRPAP1, CNP, HYAL1, AGER, HAGH, CCL2, ATOX1, FAS, CTSD, TNFAIP8, CD8A, HNMT, CST5, ANXA10, REEP4, LYVE1, LMNB1, PARK7, FGL1, SUMF2, MMUT, TSPAN8, NFE2, BAG3, SPTLC1, WNT9A, IMPA1, PKLR, TGFBI, TNFRSF17, LEFTY2, SCARF2, OMG, CTSS, HEXIM1, SDK2, BST2, NINJ1, CCDC50, PCBP2, IGF1R, NCS1, CLEC7A, ATRAID, INPP1, AREG, IGFBP1, FST, TXNDC5, ANGPTL2, ADA, CLEC14A, CD22, SHISA5, PSAP, GPR15LG, ABO, PIBF1, APCS, CD164L2, KLK3, ENPEP, ARHGAP25, CDH23, CHAD, TMEM106A, SCG2, ANGPTL7, TREML2, IL1R2, TPMT, CCL5, EIF2AK3, KIRREL2, PRDX5, SAMD9L, REG4, DXO, SERPINE1, PPP1R14A, NELL2, PADI2, TRIM5, PALM2AKAP2, SCG3, CST7, MEP1A, APOA2, SPINK2, PTPRM, APOF, HS1BP3, LAMA4, QPCT, SMOC1, LGALS3BP, TJAP1, FADD, SSC4D, PRDX6, HMOX1, PTX3, VEGFA, PRG2, WIF1, SLAMF1, CXCL12, RTBDN, HS3ST3B1, NPHS1, NEXN, SLC16A1, FGFR2, TEAD1, CCL15, SLC4A1, GIP, MANSC4, GFAP, JAM3, PCDH1, AMBN, ADM, PCDHB15, NPTXR, RRM2, GALNT10, IL17F, CLEC1B, PDIA4, SERPING1, FETUB, DDC, KITLG, FLT3, COMT, GRK5, NME3, CXCL17, CX3CL1, IGF2R, GNLY, AMOTL2, IL7R, CD5L, KLRF1, ZBTB16, ATP6V1G2, PPME1, B4GALT1, SLURP1, C9, ACE, LUZP2, FGFBP1, LAYN, AMY2B, DKK1, CD4, ADAM12, KAZALD1, GBP4, NELL1, HADH, MPI, UMOD, ADGRD1, LPL, MAPKAPK2, RASSF2, DSCAM, ITPA, SLC27A4, IL18R1, DAPP1, GGH, DPY30, ITGB5, MAPK9, GART, PGF, GOT1, ENDOU, PSCA, SOD2, ASPN, CTSO, HCLS1, IRAK4, TLR3, HPCAL1, TIPE2, MOCS2, KLKB1, SLITRK1, ARB2A, PTPRK, CFHR5, THTPA, TOP2B, ITGAM, SULT1A1, ERBB2, ALDH5A1, SPARCL1, ITIH1, NID1, NSFL1C, PRND, COL15A1, LBP, CEACAM1, LYPD3, SERPINB6, ERBB4, ROR1, SETMAR, IL6R, SUSD4, MST1, APOH, F3, VASN, PRSS22, ITGA6, CPQ, TBC1D17, SULT2A1, INPP5D, SEL1L, CCL11, CFI, S100A12, ITGAV, RANBP1, ANGPT1, SHH, ACAN, SERPINF1, FES, QSOX1, YES1, CD226, MSR1, AKR7L, VTCN1, VSTM2L, CD177, CR1, GCNT1, EFHD1, LGALS8, CALCB, ACP1, CD55, C2orf69, TNF, CD1C, GFRA3, LGALS7, CD209, KIAA0319, LXN, RTN4IP1, IL17D, ICAM1, GIMAP8, ERC2, MAMDC2, DPP10, STXBP1, EXTL1, STX4, ADGRE2, SERPIND1, CA4, PBXIP1, FGF23, TLR1, NOMO1, PRKAB1, CTSH, EDN1, MSLN, CRH, TNFSF11, COMMD1, CD200, CHGA, CD33, LDLRAP1, NECTIN4, LRG1, LCAT, MESD, HRC, VWC2L, BPIFA2, MZB1, IL22RA1, WARS1, ADAMTSL4, NRP2, HSD17B14, ISM1, CSF2RB, SERPINI1, TNFRSF6B, USP28, GMPR2, FXN, ENPP6, FKBP7, BAMBI, CEMIP2, PTGR1, PON3, ENTPD6, FASLG, HAVCR2, NT5C3A, KRT5, IL1RN, KDR, SIGLEC8, TRDMT1, SELPLG, ACY1, NXPH3, SERPINF2, IFIT3, IL7, CHGB, IL15RA, PROS1, VNN1, MME, OSM, BDNF, YOD1, CCN3, SFTPA1, APP, ACADSB, MYO9B, DCTD, SPOCK1, HMOX2, CCN5, DTNB, CPA2, CCDC134, SPON2, LRRC38, GGACT, TST, PCDH9, CBS, GSTM4, GBP1, PYDC1, TIMP2, SFTPA2, SNX18, NUDT2, LTBP3, SOD1, STAB2, DDHD2, PLA2G2A, DCXR, CD79B, IDI2, GALNT5, ADAM15, TSPYL1, TTF2, FOLR1, CLEC10A, SCN4B, CRTAC1, FKBP1B, SDCCAG8, CDHR1, CXCL9, CEP20, SERPINC1, PLXNB2, CD58, ITPR1, PLXDC1, CTSL, GRP, ST6GAL1, ECHS1, MMP3, LGALS1, CDSN, VEGFC, MLN, DPT, GGT5, TIMM10, CSF1R, DYNLT1, ACP6, ITGAL, ADAMTS15, MDGA1, TNFRSF11A, CHAC2, MCEE, CDON, ADA2, FCER1A, LYZL2, VIT, F2, ELOA, FCGR3B, LZTFL1, PODXL2, CES3, VGF, YAP1, BTD, BCHE, RLN2, IL22, TP53I3, HSDL2, ALCAM, TRAF2, TMPRSS15, NTRK2, GRN, PMS1, CA13, TAFA5, TPK1, PDGFRA, GPIHBP1, CRISP2, LIFR, TFF2, RECK, IL6ST, DPEP1, NUCB2, PEPD, TMPRSS5, LTA, LACTB2, CNTN4, ECE1, KLK1, NBL1, AFAP1, ESM1, TTR, SMPD1, FABP4, GORASP2, VAMP5, GAL, PEBP1, VSIG2, CRIM1, MAP4K5, AMBP, CEACAM5, CD248, EIF2AK2, MATN2, C5, CRYBB1, IFNLR1, CCS, GLO1, C8B, FHIT, IL5RA, CTSF, NFASC, AGR2, CLIC5, FABP6, CD207, PON2, RABEP1, FNDC1, BOC, OGA, SEMA4D, WWP2, C2, TIMP4, CD109, FOLR3, AIF1L, RBP1, F12, NFKBIE, CD5, BTN1A1, CCL23, FURIN, FABP9, CNDP1, SNX9, TPPP3, CXCL10, GSTA3, PSG1, TMEM25, ACYP1, ATXN10, PPM1F, TYRP1, MATN3, OXT, KIT, GSR, TNN, SAXO6, SPINK8, STC2, CTSV, CD274, PODXL, GFRA2, DKK4, EDF1, THSD1, SELP, IGFBP3, SUSD5, IL17RB, PPP2R5A, PIK3AP1, OTOA, CCN4, VSNL1, PLTP, SCLY, DSG4, NOTCH2, SPINT1, PGD, PRAP1, UXS1, COL2A1, GLT8D2, TSPAN15, EDIL3, LPO, FLT4, SPINK4, TNR, CHMP1A, TFRC, CXCL11, LY6D, MSRA, CTRB1, TNFRSF10B, CD36, DPP4, SLA2, OXCT1, ENPP7, MRI1, SPRY2, TCTN3, AKT3, GLB1, CES2, HDGF, PRELP, TNFRSF1B, SPP1, IL36R, ARSB, BGLAP, GFRA1, QDPR, OLR1, BMPER, ADIPOQ, IFI30, SIRPA, TXNDC15, FOXO1, PZP, WASF1, VAT1, VNN2, CDH2, DAPK2, FAM3B, WFDC1, S100A13, STAT2, CSTB, CELA3A, SELL, CAPG, ACTA2, INHBB, NID2, MAP2, SPINT2, LTBP2, CDHR5, PSRC1, OLFM4, SH2B3, LATS1, CTRC, F10, IFNGR2, EFEMP1, SLAMF6, ALDH3A1, CKAP4, MIF, CHLSN, SCP2, TFPI, TRIM40, SEPTIN8, PCDH17, FABP2, REG3A, WASF3, OMD, RSPO1, CEACAM21, BCL2, SEPTIN9, TIGIT, ARHGEF10, PF4, PGA4, RAB2B, EHD3, SSC5D, LIPF, MEGF10, TXNDC9, CASP9, LAMB1, ITGA11, NUMB, RET, TGOLN2, PPCDC, ANGPTL3, TNFRSF11B, FAM171B, MUC13, RNF43, F2R, LGMN, ASRGL1, SPINK1, S100A11, MAN1A2, AGT, ESYT2, CTSC, SUMF1, CASP1, CCL19, CEACAM20, CDA, PHACTR2, FCN2, CXADR, TGFBR3, SIL1, PSMD9, RETN, KLK10, NOS1, ADH4, FUT5, ITIH3, BNIP3L, KLK7, RARRES1, BCAN, FAM3D, S100A14, HIP1R, FXYD5, CXCL1, CXCL14, F13B, DEFB104A, FCRL5, NPTX1, A1BG, SUSD1, AMY1C, ADAMTS8, SEZ6L2, VAMP8, LTBR, MMP13, EDDM3B, ODAM, ATP5IF1, NRP1, KLK11, ANGPTL4, SAA4, TNFRSF19, CXCL5, PDGFC, CLEC12A, ICOSLG, CHIT1, IMMT, NCAM1, CHL1, PIK3IP1, SPRR3, ROBO2, SPINT3, DPP7, ROBO1, NIT2, FBP1, MINK1, CLU, IL1R1, ITIH4, SPAG1, TSPAN1, MEGF9, GM2A, MIA, CRYM, ALDH1A1, RABGAP1L, IL4R, WFIKKN1, VWF, CD101, ADAMTSL2, KLRD1, PGLYRP4, GGT1, PAM, PCOLCE, PYY, MTR, USP8, RARRES2, DEFA1B, SCARB2, SEMA3F, C1QTNF6, C1QTNF9, KLK12, BCL2L15, DBH, DNM1, DSG3, XRCC4, CYTL1, TNFRSF13B, ANXA11, FCRL1, PENK, TCL1A, TAB2, PON1, XCL1, TXNRD1, BST1, MARCO, LCP1, LHPP, PLB1, STC1, FAM13A, CD160, SLAMF8, CD300LF, PTN, TMPRSS11D, NCAM2, VSIR, SERPINB8, GASK1A, NPTX2, ANXA3, C1QL2, AMFR, SEZ6, CHRDL2, CTHRC1, DDT, CLEC1A, LRRC25, PTK7, EPO, C1orf56, AMPD3, DBN1, ENO1, KYNU, RBPMS2, RALY, CDH15, NPPB, NECTIN2, APPL2, HGFAC, SMAD3, CSF1, FUCA1, BPIFB2, TNFSF13, FSTL1, AHSG, GSTA1, NOTCH1, CPB2, GK, UROD, PRRT3, FUOM, SIAE, SCRN1, GP5, NPY, CCL25, PAXX, CDCP1, DLK1, GPR37, CCN2, RNF149, PSAPL1, ASAH1, TGFB2, EPHA4, CTSE, PTPRS, FSHB, IFNG, EHBP1, CRACR2A, GYPA, CD276, SLMAP, ADAMTS4, NIT1, ZBTB17, RELT, CPA1, CSPG4, CES1, TNFRSF14, GPC5, NHERF2, ESAM, MFGE8, KEL, FCGR2A, RBP2, CA3, CGA, PILRB, BCAT1, DNAJC6, AMN, VCAN, CILP, IL36A, IL12B, HLA-A, IL33R, PRKAR2A, ASGR2, CNPY4, SORT1, ECHDC3, RAPGEF2, MPHOSPH8, CD28, KRT19, CCL22, DHRS4L2, MECR, TDRKH, SMPD3, PDCD6, FAM20A, THBD, TCN2, PM20D1, FNTA, FGF2, GHR, CPPED1, STX8, SLIT2, SPINK5, CD86, NT5E, TNFSF13B, MERTK, PAPPA, CPE, ZPR1, COL9A1, ANPEP, C19orf12, CD59, SNCG, ST3GAL1, ORM1, VCPKMT, ACHE, IQGAP2, AP1G2, TOR1AIP1, SNX15, FOLH1, ANGPT2, PTPRZ1, FUT8, EPHA1, CD72, CCL18, AARSD1, TNFRSF8, CTSB, SCPEP1, FCAR, CXCL13, IPCEF1, SPINK6, VEGFB, LAG3, APOE, MELTF, SMPDL3A, MYOC, RALB, PLAU, HBZ, TPSD1, OBP2B, BLMH, COMP, C4BPB, MCAM, IGFBP7, EPGN, CEACAM6, EFCAB14, AFM, PRTFDC1, IL17RA, PEAR1, CA2, PLAT, CALCOCO1, FTCD, TNFRSF13C, ITGBL1, APOA4, ASAH2, CLEC4M, TNFAIP2, PDCD1LG2, GUCA2A, PLA2G7, FGFBP3, CXCL8, CNTN5, PACS2, DRAXIN, TMSB10, CDH6, CSF2, DOLK, THOP1, MDK, PROCR, CTBS, ADAM8, FCRL3, PINLYP, OSMR, MEP1B, PRG3, TIMP3, PCDH7, TEK, SERPINB1, CLPS, SCGB3A2, BANK1, EZR, GC, PADI4, SCAMP3, NCR3LG1, PLG, TANK, HSPG2, LILRA2, KLK4, VWC2, AMIGO2, DSC2, SH3BP1, FDX1, SPRED2, CDH5, LPA, PROK1, ARSA, ARHGEF5, F11, PDGFRB, POMC, TMEM132A, ART3, SERPINI2, CPXM1, HEBP1, ANXA5, SELE, CA6, ANG, IL12RB1, FGF5, DRC8, SAT2, CRHBP, MET, COL6A3, PKD2, LYPD8, CHCHD10, GPHA2, CCL8, CXCL6, ANXA4, PARP1, EPHX2, PNLIPRP2, LEPR, PER3, CD6, MRC1, GIPC2, BTN2A1, REG1A, GPC1, PRSS8, B4GAT1, CASP8, SCARA5, POSTN, SBSN, GRHPR, IL10RA, EPHA2, DSG2, EVI5, NRCAM, RSPO3, NT5C, GIPC3, ITGB7, CPB1, SIGLEC10, CALCA, EPPK1, MTIF3, LECT2, HLA-E, BCAM, NPL, LGALS4, RPE, IL20RB, WFIKKN2, KYAT1, CDKN1A, ITGB6, SOST, GDF15, ICAM3, PBLD, GCLM, CRELD1, VMO1, TACC3, PCBD1, CD302, MMP8, HPGDS, FRZB, ABHD14B, IL10, EPS8L2, SRP14, PCSK9, LPCAT2, CLEC5A, TACSTD2, CPOX, LRRFIP1, BCR, NEO1, PRKG1, CD7, MAD1L1, CD300LG, PMM2, PRDX1, HAVCR1, BOLA1, CD70, PRTG, TXN, TNFRSF9, CCL28, AKAP12, AGXT, GAS2, MOG, PRSS53, NOTCH3, DKK3, SIGLEC9, UROS, KLK15, CACYBP, CPA4, CRYZL1, CRIPTO, PTH1R, TYMP, CASP10, APEX1, GZMH, TBC1D23, CPVL, CST6, CCL21, CCL24, CASP7, DCBLD2, CEACAM19, PLA2G1B, PDZD2, TNC, GRAP2, ADGRG1, PARD3, WFDC12, SIGLEC1, GCHFR, IDUA, CCL7, SCGB3A1, PVR, LRRC37A2, CCN1, GIMAP7, CCL13, REG3G, COL4A1, EGF, MMP12, ENO3, RBP7, MMP9, FGA, ADAM22, CDH3, VWA1, B3GNT7, GGCT, ERI1, S100P, TREM2, TARBP2, CRELD2, RGMB, BMP10, ERBB3, GPA33, PFKFB2, AP3B1, LY9, PGLYRP1, IGSF9, CALCOCO2, CALB1, NMT1, GALNT3, FCGR2B, CEP43, CFHR2, RBM17, TFPI2, CST3, CA1, MTUS1, GLRX, PILRA, KLK8, LTB, GFRAL, SHBG, ST13, SLC39A14, CELSR2, ENG, HSPB1, ARFIP1, CDNF, SHMT1, ACAA1, SMOC2, ERMAP, FCRL2, UBE2L6, TNFRSF10A, HSPA2, PAMR1, MASP1, VSIG10, IL34, GUSB, LY96, ERP44, FBN2, CARHSP1, GHRL, IL10RB, TNFRSF21, GATD3, MAX, CA14, CD48, PPIE, ITGB2, GRIK2, TNFRSF1A, C6orf58, CFHR4, TPP1, CEP112, GP1BA, GALNT2, GP2, PIGR, IGSF21, FN1, DBNL, PPP1R14D, COL28A1, NPPC, JAM2, CKMT1A, F7, RABEPK, CR2, ATXN3, SPON1, EBAG9, ACVRL1, SDHB, CREG1, CFH, TNFSF8, TRIM21, HBQ1, TF, ACRBP, BTC, MMP1, ECI2, INSL4, ADGRB3, NHLRC3, TRIM25, KLK14, CIT, IGSF8, CD164, DEFB4B, CD14, HBEGF, GPR158, NMI, TIMD4, SLITRK6, C7, FABP3, ACRV1, PCDH12, ACP5, FBLN2, CLGN, CERT1, ACADM, REN, FKBP5, NFATC1, ADAMTS16, PTPRF, CYB5R2, TNFSF10, METAP1D, SIGLEC5, TYRO3, NUB1, SNCA, AIF1, EDAR, DUSP29, CCL17, SCGN, GALNT7, TIE1, PLA2G15, CNTN3, IL16, LRRN1, HGF, ICAM2, LGALS3, MICALL2, CHI3L1, TFF1, WFDC2, DTX3, BACH1, RGMA, BRSK2
Column: BRB3-15-e70625-s001.xlsx-Supplementary_Table5b-Gene

Paper: PMC12152256 (part 2 of 4)
